Paper: PMC8997817
Source: Rummagene, which extracts columns of genes from supplementary tables. Genes are given as human symbols even where the study used another organism, and not in the table's order.

Column: foods-11-00922.nxml--Gene
Caption: PCR was performed in a 20-microliter system. The gene-specific primers used are shown in **Table 1**  Primer sequences of Real-time PCRGPR41GPR43AMPKPPARγSREBP-1cFASGAPDH
Genes (5): FAS, FFAR2, FFAR3, GAPDH, PPARA
